Gene lists read by software from the paper's tables and supplementary files (Rummagene). Names were converted to human gene symbols, whatever the organism studied; row order is not kept.

Genes (34): RNF5, BAG2, CTNNB1, VCP, YWHAG, NFKBIA, OSBP, CDC42, MAP2K4, PLS3, VIM, AIP, JUP, IQGAP1, CASP3, KRT8, TLN1, DNAJB11, RAC1, FLNA, UBE2D1, EXOC7, RAB7A, RHOA, CAPRIN1, SUGT1, KRT18, BUB3, NIPSNAP3A, MAPK1, PFN1, RAB5A, MAP2K7, RHOC
Column: v1.xml-Table_1-Description

Paper: PMC3312997
